Source: Rummagene, which extracts columns of genes from supplementary tables. Genes are given as human symbols even where the study used another organism, and not in the table's order.

Genes (2336): ZNF652 ATP5ME WRNIP1 RPS27 PTK2B ARID5A IFT20 NCK2 RBM17 CYTH1 SORL1 KLRC2 GNS MDH2 DCXR LMAN1 USP18 MCMBP VPS37B ATP11B FUS BTN3A2 ULK3 BABAM1 PTGDS ECHDC2 TFEB EVL DDX3X RHOF CELF1 SERPINB1 ALDOA OSBPL9 UNC45A HMGXB3 ZFP36L1 PPP2R2D MALSU1 GGCT NUP153 IRAK1 CBX3 EEF1G SEC31A CAPN15 PPM1K TXNIP RNF31 PCF11 SNRPA HNRNPU RILPL2 TUBA1A SMAGP IER2 RPL5 RPUSD1 NAP1L4 CRKL UXT IQGAP2 SPTLC2 PIAS1 DAP MDM2 TMEM123 GOLGA8B MRPL42 DRAP1 DPP7 S100A4 UBQLN1 SH3BP5 DDRGK1 IFI16 LIMD2 KDM5A CHD6 PCNX1 PLEKHM2 HTATSF1 PRPF31 OSER1 UBA1 RWDD1 MAT2A UBR1 AP1G2 RNF40 TMEM50B UHRF2 TRIM21 UBE2R2 MGAT1 ANXA11 UTP6 BCAP31 ERN1 NFATC2 AKT1 TRIM5 MAP4K1 DENND6A ATL3 HOOK3 CERS4 PGK1 DHX38 USP48 GSDMD ERGIC1 AEBP2 HSPA8 AP2M1 NCOR1 AP3S1 SMS RNASEH2C CDKN1B ACOT2 ARFGEF1 SMARCC2 SMARCD1 SEC61B ITGAM ADAR HEXD TRIM27 RPLP1 ARHGAP27 EIF4G2 ETS1 DYNC1H1 ARL5A EXOG STK10 ZBTB1 SEC62 PPBP ABCB1 ZFP91 NCOR2 CX3CR1 MAP7D1 TMEM120A SUPT16H CYBA ATF6B PRKCH BCL2 RNASEK DDX27 MLLT6 SNX14 DUSP1 ARL6IP1 PNP EMC10 TMEM183A GLG1 PGP STAT4 PXK NBDY SNRPB VPS37A HNRNPDL SBK1 PTPMT1 ANAPC15 EIF5B RIC1 CALR RSL24D1 GNPTAB KLRC1 MALT1 PPDPF LYSMD2 GIMAP7 NIPSNAP2 NIPBL SMC3 ADA ARRDC3 RPL13A ANKRD17 RC3H2 MBD2 TMIGD2 MED1 UPF2 IARS2 TRA2B SRSF7 PSMA1 PRPF38B CAPN1 NR3C1 CANX ZNF384 NFATC3 PAIP2 NDUFA3 SYNGR1 PFDN2 IQSEC1 CHD9 CTU1 CEBPD SFPQ EMC3 TMUB1 ZC3H18 RPL8 TMEM160 DDX3Y RESF1 RPS6 GPBP1L1 PPP1R15A MRPS18C GIGYF2 TGFBR3 SYF2 QKI BBX MRPL48 PPP1R10 LARP4B WBP11 TAOK3 SEC61G TFDP2 ITGAE PNPLA2 SPOCK2 RGS19 DAPK3 SEC61A1 ZRANB2 PHKG2 IL2RB RNASET2 SPG7 RAB8A DIP2A IKZF3 PBRM1 HLA-B KRR1 TBC1D1 ARHGAP18 EFHD2 CHMP3 MX1 VPS13C LTAP1 HNRNPL GNL2 TAF7 PIM2 CHMP4B GFER DAD1 PRPF3 EOMES MAP2K3 BCL3 GRK6 RASA2 KLRK1 ARSA PLEKHG3 USP9Y LGR6 NR4A2 NOP2 PRR5L SEC63 JADE1 PTMS RNMT HLA-C CHD3 DCTN1 AGGF1 RACK1 TYMP MGAT4B MED10 DOCK2 UBE2E3 OAZ1 ADD1 IL18RAP PSMA6 ARF6 RPLP0 ETHE1 RNF11 SIGLEC7 LAP3 TADA3 UPF1 NBR1 SLK PGM1 PLAAT4 CPD ANAPC5 SAMD9 SUSD1 SNRPB2 NMI ZNF276 BPTF INSIG1 CCDC97 CAPZB MYL12A RHOT2 STK17A DGCR6L CD96 MT1F GON4L BAX UBAP2L HPS6 RPS3 ATP5F1C XAF1 CMC1 FADD KAT6B IKBKB HNRNPF BRMS1 METTL23 LYZ DDT ANXA2 HYOU1 SLFN5 PIK3IP1 LDHB TMC6 RPL4 RC3H1 SLAMF6 DDB1 LRRC8A CMTR2 TMEM140 EIF3B PREX1 ARHGAP1 RNF145 GDI1 CD164 RPS14 CUL3 IKBKG ISG15 PPIB DYNC1I2 FAM3C USP25 RPL15 GOSR1 CCNL2 EI24 CNPPD1 SMARCC1 TRIM28 RCC2 CASC3 DDX39A SCAF4 SF3A1 RPL22L1 TRIM25 WAC GRK2 GATA3 YPEL3 PRDM2 SF3B2 ZBP1 C21orf91 CPQ MYADM COPA SEPTIN11 RNF167 ZMAT5 KIFAP3 FLNA TMEM273 PDIA4 FYN HDAC3 NCOA3 HADHA GBF1 CLSTN3 MCM3 ILF2 SPG11 ZNF207 BAZ2A ARL6IP4 DHX8 AATF EEF1B2 GYG1 HERC6 IFIT5 CPNE3 EHD1 ZMAT3 HMGN3 RPS6KA4 NUP210 POR EIF3J ATG4B PI4KA AKAP7 PI4KB RPL41 IFIT2 DDX18 NELFE IFI44 ITPR2 NDUFB1 NAPA TTC14 PCM1 ITGAL MSL1 CEBPZOS SMARCE1 PJA2 PLEKHM1 CWC25 IL32 MAPKAPK2 KDM5C LPIN2 SH2D1B STRN RPL19 CPNE1 TYK2 UBE2Q2 TOPBP1 EPB41 MAML1 CYBC1 TNFRSF18 CSRP1 PCBP2 BAZ1B RPL27 AKAP8L RNF168 ARHGAP10 HSPH1 TAP1 RPL13 SQSTM1 PIM1 PCSK7 KIAA0232 KDM4C RNF6 WDR13 IPCEF1 TPR GLUD1 RPS2 LNPEP HSPA5 NMT1 PACS1 LAIR1 PIBF1 SLC39A7 RANGRF GPX4 USP24 POLG CNOT1 CCDC167 RNASEH1 SLC35A4 IFI35 DNAJA1 MOAP1 CEP350 CHCHD3 S100A11 DDX39B BST2 RBM39 SSR4 GLO1 SLC75A1 IK PCED1A SIRT2 HCLS1 SRSF8 IDI1 ELP5 PIGK RBBP6 ARFGAP3 FGFBP2 MAF PRKD2 SERP1 NAA38 SMARCB1 ATP1A1 RBM3 ZNF335 SOS2 CFDP1 TMED3 HLA-DRB5 VPS4B RSAD1 ARID5B SCO2 MYD88 SOAT1 KRI1 SLC25A42 NCOA7 ERLEC1 ISG20 SPEN ITGAX PRDX4 STX16 CTNNBIP1 TSN UBE2N CNOT11 SCLT1 ABHD12 ZFX RHBDD2 BLOC1S2 RPS18 EIF4G3 BCAP29 PWP1 RUNX1 MRPL28 SDF4 TTC16 HCFC1 LYAR NBPF26 PRR5 PTPRE TAP2 DAXX RAB11FIP1 ZNF683 CCDC85B FOS SAMHD1 XPO1 FBXO34 HINT1 ABHD17A MAN2B1 ARHGAP4 TBC1D20 CHST11 RSL1D1 HTATIP2 SSRP1 GBP4 GIPC1 FIBP PXN FOXP1 MPHOSPH8 GNLY EGLN1 RNF220 EID1 KIF5B LSM6 DUS1L HNRNPUL1 PIGT HAGH MRPS5 GFOD1 BIN2 TNRC6A B3GNT2 PARP8 TPM4 RECQL PLEC IFT52 STX8 PMAIP1 CDV3 N4BP1 LAMP1 ACSL3 BRI3 MOV10 RASSF1 MLEC FAM204A PPP4R3B SMC1A ANKHD1 CXCL9 MKRN1 SAT1 OSBP SMC5 FBXL15 CAPN2 TMEM258 CAPRIN1 SLCO4C1 ARAP1 AKAP9 DELE1 ADCY7 FBXL17 RRP1B FXR1 PLEK OPTN RBM26 POLR2M LLGL2 XRCC6 INTS10 TCF25 PICALM CIAO1 GIMAP2 UCP2 FLAD1 TAGAP APOBR CYC1 RAB21 ARF4 RAPGEF6 DHX36 TPD52 FNDC3B DRG2 AZI2 SNTB1 TTC39C LGALS9 GIMAP6 SP100 COASY S100A9 HDLBP CTC1 TRIM56 ASL NRDC DBI DIDO1 PAXX RNPC3 ZFR SH3BGRL3 DHX9 EFCAB14 MEX3C UROD RPS10-NUDT3 PKN1 APOBEC3A IFNG NCBP2AS2 TRIM44 SEC14L1 RTP4 DDX5 RPL23A IFITM1 CHURC1 DYNLL1 RPL30 MAPK1 MAPK14 FRMD8 GPATCH8 CA5B SIDT1 KLRB1 HNRNPA1 DDX1 NSA2 SYNC TGFB1 FBRS CD79B CHST12 TNFAIP3 COX6B1 CIAO2A GIMAP1 XPO6 ANXA6 RAP1GDS1 CD99 TCEAL8 ZBTB44 UBE2A PTPN4 RPS4Y1 PCBP1 FLI1 KLHDC4 OTULINL YRDC RALA ORMDL2 IFITM3 ADGRE5 PARP9 MCTP2 VPS13B ITSN2 BECN1 CTCF ADGRG5 ARPC1A ARHGAP45 MAGT1 ZCCHC17 HELZ2 BBC3 IRF1 TUT7 ARHGEF2 CLPTM1 ACTG1 EIF1AX RPL3 LRPPRC FBXW7 PYCARD VCL UTRN CSNK2A2 PUM2 AKR1C3 RHEB EIF3M CCSER2 PSMB4 G6PD ERBIN DDX60 PTGES3 PDE4D M6PR KDM6A TBXAS1 ITK GSTK1 MRPL58 KLF9 TAX1BP1 ATMIN NNT AAK1 NONO FPGS SMAP1 TLN1 CD52 OS9 NDUFA2 GSS SH3KBP1 UBE2J1 IER5 PARP12 TRAPPC2L PRRC2A POLE3 CNOT2 SDCBP SEL1L RAC2 RIPOR2 S1PR1 KRIT1 SON PAXBP1 ASCL2 RPS29 STAT2 CLPX TUBB MAP4 LRRFIP1 GZMA RPS21 GANAB GIMAP5 TBC1D5 SRRM1 NCOA1 FCMR UBE3C PSD4 PHF21A HIVEP3 ZNF106 XPNPEP1 WASHC2C BDP1 MAP3K3 MRPL20 ABCA2 SNRNP200 EP400 FXYD5 MCPH1 CRELD1 PNISR TMEM250 MRPS18B AKR7A2 CD69 CCDC88B CISH SMYD3 RBM28 TNRC6B ODF2 TM9SF2 RPS3A LEMD3 NADSYN1 TMED10 GOLGB1 CXCR2 HERC5 SPTBN1 HLA-A HOPX UROS UBR5 ATP5F1A XKR8 TRABD FAM174C USP4 LILRB1 RPL18 PPM1B JUND DNAJC4 SPIDR SLC2A3 ZMYM2 HLA-DRB1 ANKLE2 OVCA2 RPL14 PFN1 RETREG2 THEMIS2 VPS16 HUWE1 RPL18A UPP1 HDGF LAT2 RASGRP2 SUGP2 ARHGAP17 ZNFX1 ASB8 KAT6A DHX15 GOPC DUSP2 EIF4G1 SAFB2 SP110 PLEKHA1 ABCF1 DDIT4 ARPC4 S100A8 PTPA ATG14 CHMP6 CYB561A3 SAMD9L AFTPH MAPRE2 PSMC1 CHCHD10 ZNF638 USP34 CLINT1 GLYR1 GALNT10 MCM3AP ATG16L2 SBNO1 DHRS7 SMARCA4 MFSD1 SLC50A1 PRRC2B LONP2 C6orf47 C11orf21 ERAP1 CLPTM1L RPS20 SSU72 BRD4 ZNF22 FCER1G ANXA1 ARID1A PDS5B FAM120A GTF2I YWHAB ZFYVE28 INPP5K TGFBR1 KMT2E RALY GBP2 STT3B ST6GAL1 GATAD1 TESC SHOC2 KDM1A SYNRG MRPL34 USF3 CERK SBF1 DYNLT1 CORO7 ARL6IP6 ITPKB PLCL2 VAMP2 STXBP3 MRPL54 RPS27A THRA ARIH2 KLRF1 HMGB1 CSDE1 RPS12 GLIPR2 DHRS4 RP9 PDS5A RRP7A PUM1 C12orf75 ICAM2 CDS2 RRAS2 CUL4A RBM38 TMEM59 NUCB1 SNRPN SAFB WAPL STXBP2 RPS25 P2RY8 PLCG1 CDC25B DTX3 HERPUD2 SMG1 PCNT RPS4X BAG6 PSMC5 CSK ANKRD49 TPRG1L KMT2C SLC2A4RG CCDC102A WDSUB1 GBP5 GMDS RAB5B FAM133B UGP2 RBBP4 RBCK1 TTC3 N4BP2L1 RAB37 CNN2 GFM1 NUMA1 DMAP1 CCDC124 SRCAP PFDN1 ABI3 RAB29 CYTIP LSP1 HCST CDC50A KRT10 CSNK1G2 BCL2L1 RNPEPL1 GPRIN3 RPL27A ARHGAP9 TCEA1 ATXN10 HIPK2 TMBIM6 AP2A1 BAD NME3 SNX6 PRDX5 TPST2 ZFPM1 DUSP23 USP7 COMMD7 APLP2 P4HB PHC2 CD38 HLA-DPA1 ACTN4 FOSL2 ITGA4 STAT1 SLC20A1 KIAA2013 DOCK10 HP1BP3 INPP5D SYT11 FBXO6 KMT2B NFIL3 IFI6 PRPF6 GLT8D1 SET FARSA FAM53B ICAM3 PTP4A2 OAT PTGER2 CREBRF NOP56 UIMC1 HECTD4 NSMAF DOCK8 TLNRD1 WNK1 ZBTB11 RPLP2 PIK3AP1 HMG20B NSF SETX SYNE2 GALNT11 SMCHD1 TRAPPC12 PNRC2 COMTD1 PRKX BRD2 NUFIP2 DNAJC3 GPBP1 DYRK2 NCALD TMEM131L MLC1 RPL26 LTN1 RNF130 ZNF33A RELCH ADGRG1 PARP10 TRIM38 SYTL2 FNBP4 ATP6V0E2 GMFB MVD PPP6R2 FKBP8 CD160 MAN2B2 SEPTIN7 EML2 LSM8 RPL37A WSB1 ZNF484 SERINC1 RNPEP GZMM ATOX1 GPR141 RB1CC1 RSBN1L PDCD6IP SHFL VHL TBC1D10A USP15 ATP6AP2 ALG5 FBXW2 CTR9 UFC1 TRIR IPO7 ATF7IP CFLAR PPP6R1 DDX24 PPP3CA PTPN12 ACTB MYO1F IFNGR1 RPL17 GUSB POLD4 NUDT2 EDRF1 PHF11 ZNF800 SSBP3 TRIM14 PRDM1 SEPTIN9 PSTPIP1 ACSS1 PHF1 TIPARP ELOB ATPAF1 CTBP2 STIM2 PHF20L1 EIF5 NISCH PIK3R1 MIB2 PSMD2 IL17RA EAPP RIN3 FGD3 PRMT2IP CD48 IFIT3 RTN3 DNAJC10 PDIA3 HLA-DQB1 GSN MYCBP2 ZNRF2 LY75 PARP11 TSPAN14 TINF2 SLC25A5 RBM22 NDUFAF8 STAT3 ZNF580 STK38 PRKCSH OGA FAM177A1 MYLIP NBEAL2 ELOVL5 MAD1L1 PSTPIP2 ANAPC16 RPL11 NELFCD RNF139 MATK GNG5 UQCRC1 TRAM1 MINDY2 CD46 SUN2 PPP1R12A TPM3 ATE1 PLSCR1 C15orf40 MAP4K4 METAP2 ZC3HAV1 CCL2 GLRX ENDOD1 ABLIM1 DGLUCY CALCOCO1 TOPORS STMP1 S1PR4 GSAP UBA2 GAK AKAP13 EML3 DGAT1 POLDIP3 DENND1C NSUN2 UBAC1 LSM2 RUNX3 ATXN2L TSPOAP1 ANXA2R ME2 CLSTN1 PCED1B FOXN3 TMX1 NACA AURKAIP1 TESK1 NCR3 NCOA4 CHTOP COX19 DDX23 MVP AP2B1 ZFP36L2 CCNG1 CTDSP2 MADD OSBPL3 OAS2 CWC15 EXOC7 NPC1 DHRS3 NCKAP1L UBXN4 PAK2 AUTS2 ZNF107 MBD4 PLCG2 PHPT1 CENPX PIK3CD UBE2G2 KIR3DL1 CYFIP2 SUPT6H ZSWIM8 PPP4R3A CARD16 APOL6 UBQLN2 TMEM87B U2AF1 ELF1 CFL1 GPR174 STAU1 TFIP11 ATP1B3 SRM ID2 JAK3 RPS11 TIPE2 UBALD2 KMT2A RNF38 PTPRCAP SERTAD3 TNFSF12 MXD4 UBN1 INO80D SERINC3 RPL36A MFSD11 DNAJC1 UPF3A C8orf33 S100B PIP4K2A PRKD3 ELF2 SMARCA2 TRIM69 ZRSR2 MTLN TOMM6 SIPA1 KDM3B HERC2 SIN3A OLA1 DENND2D ITGB1 CIZ1 MRPS15 ZBTB16 EGLN2 RAPGEF1 TTC38 HBS1L CAPNS1 PSME4 KLRG1 ZBTB38 YTHDC1 SYNE1 STARD3NL GET3 AKAP17A FNBP1 CD7 SVIP PDAP1 EMG1 WWP1 PCGF5 ZNF292 PRKAR2A CREBBP ZNF24 CCDC90B CCNL1 MGAT4A MTFP1 TECR GMCL1 NUB1 RSU1 PSMD4 ARPC1B IFI27L2 CCDC92 ADPGK NARF HLA-DRA EEF1A1 B4GALT4 GMIP SLC25A6 SHISA5 RPL34 MCL1 ATP6V0C THAP12 RPL37 NINJ1 RYK GIMAP4 RPS8 RASSF5 VPS41 DHX30 UBR2 MED16 LAG3 CYB5R3 JAZF1 CHMP5 TLE4 WDR43 CD3G CLTC CUX1 ARHGEF1 SLC44A2 EIF2AK1 RALGDS BIN1 SRRM2 ARL2BP CCND3 TGFBR2 ATP2A3 ARCN1 NSMCE4A PLAC8 MSN SNX10 CELF2 KTN1 ACAA2 FAM89B GTF3C1 ELMO1 SLC27A3 ITPA RORA WASHC1 MORC3 BRD9 CDK11B SRSF5 NEDD9 BCL9L ACADVL NPC2 RAB14 PATL2 LEMD2 NGRN RPL32 GGA1 PML MAP2K1 NUP107 TUBA4A AKIRIN1 WASF2 EIF2B5 EMB IFITM2 TUT4 OGT OPA1 WDR45 PCNX4 HPS1 EIF3E EEF2 APBA2 OTUD4 CDC42SE1 MYCBP EHBP1L1 TPI1 DNM2 PPM1A ZFAND6 PKM ARHGEF7 GOLM1 JUN MYH9 RAB4A ZNF585A TMEM80 ESYT1 KIF2A PA2G4 TIMM50 SETD3 SART1 S100A6 CD81 CYP4V2 SERBP1 MCM5 CIB1 NUCLEOLIN RNF216 TMEM219 MACF1 TACC1 ATAD1 PDGFD RPS9 TIGIT GMFG SCP2 SURF1 MARK3 COX7C TASOR2 S100A10 CARD11 RPL23 IRF2BP2 SLC16A3 AMD1 FGFR1OP2 PPP1CB ILF3 NADK ITPRIP RNF169 PPP2R5C NT5C3A YKT6 CWC22 PRPF18 LLPH S1PR5 ACO2 NUP50 SETD2 PCNP KEAP1 MRPL44 MOGS SPON2 FLOT1 RHOB SSH2 ITGA5 HIPK1 RBM10 CTNNB1 TIMP1 XRN1 EXOSC10 TBX21 STAG2 ERCC3 PIGBOS1 SPATA13 SRSF3 NOP53 LFNG DGKZ PNPT1 BIRC2 CTDSP1 PIK3CG EIF2S1 ARHGEF11 TES CRIP1 HSP90AB1 GAPDH GIT2 EIF1AY UBA52 SMPD1 SRPK2 EIF4A3 RFTN1 HECTD1 LAX1 IRF9 HNRNPUL2 GOLGA4 SNRPD2 ROCK1 RBL2 SELPLG COPS6 NDUFA10 LGALS3 PSMD9 PRKAG2 CLIP1 PPIH PDLIM1 UBAC2 UVRAG CEMIP2 TSC22D3 TASOR PSIP1 RHOC ANKFY1 RSF1 DSTN CDYL PTPN11 RPL10 EIF2S3 HMGN1 EPC2 TRIM22 TLE5 CHLSN IGF2R EIF3K ASH1L RPL6 CD2AP SPG21 ADD3 CST3 ZNF644 NCOA2 LASP1 BORCS7 NAP1L1 CD3E VPS39 PLEKHF1 SPOP ESF1 FMR1 LGALS1 LGALS8 EIF3A LPCAT1 TTC17 JAK1 CFAP97 AGAP2 CAST RAB8B COG3 ZHX1 ELK4 DDX60L IQGAP1 TSPAN2 HEXA PRF1 AGTRAP TESPA1 ING1 DKC1 UFSP2 LYN STUB1 CASP8AP2 SH3BP2 PTAR1 ARHGDIB JADE2 YBX1 PITPNA SF3B3 ORMDL3 ARL6IP5 WDR26 PCIF1 SYAP1 MPC1 RBBP7 LIME1 DOCK11 CIAO2B SH2D2A UBE4A PSAP ARAP2 SLC38A2 MPHOSPH10 BRD10 RIOK3 AMZ2 DDOST DNMT1 DHRS1 SATB1 RASSF3 PDCD2 NUCB2 ADI1 C14orf119 ARRB2 BNIP2 ANKZF1 DIAPH1 SND1 ZNF428 MAN1A1 MPG UBC RANBP1 UBTF RPS6KB2 CD55 PECAM1 NUDT21 G3BP1 SEMA4D PARP14 MAP3K8 FLOT2 RUFY1 TMX4 SELL YY1 RAMAC FKBP5 C6orf89 BEX4 EXOC2 TRMT112 CBLL1 VEZF1 RPL7A VRK1 RBM15B IRF2BPL DAZAP1 ACLY RPS6KA1 DCAF7 ALYREF AHNAK ADNP RPS26 NMUR1 GPI C1orf122 MYO9B AKT3 COL6A2 DDX19B PLOD1 SUPV3L1 FES NKAP COTL1 CBX4 PHF3 PRSS57 POP4 KLRD1 MPST RALBP1 SPTLC1 C11orf68 RFC1 RBM33 USP28 MIF4GD CD47 NELFB BRK1 MAN1B1 LUC7L ARID2 NMRAL1 PSMB9 FKBP1A ST13 ARHGEF6 ERI3 RPL31 HSH2D TUFM KCTD20 LY6E NIBAN1 DCTN3 OSBPL5 PLCB2 HNRNPH3 PGAM1 IL10RB RASAL3 SLA2 IDH3B RPS6KA3 ITPK1 PAIP1 ELF4 ALOX5AP LTB SLC35H1 SFSWAP NDUFV1 TMEM35B IMMT RBM5 KLF10 SMYD2 LIMK1 CTBP1 ERAP2 ANKRD36 RPS10 IFIT1 QRICH1 NSD3 RTF1 RAF1 KIFC3 GAB3 XCL2 SLC2A1 PLEKHO1 RPL36 TM2D1 NFKBIZ HSP90AA1 EP300 MED4 HERPUD1 PFKL TRIM4 WDR46 TRAPPC10 PNRC1 PGD UHMK1 SEC11C FBXL5 RETREG3 SEC23B HECA BIRC6 SCYL1 CD74 EFR3A CDKN2D CSTB EIF5A RASSF4 ACIN1 DPP8 RHOG CORO1B HNRNPH2 GPS1 SLC38A10 DNLZ GTF3A NCAM1 ANKRD44 HNRNPD SYNCRIP SYTL1 THRAP3 YTHDF1 SECISBP2L AP1B1 DBP SKAP2 SLA OGFR OSBPL8 EIF4A2 NASP DCP2 CNOT6L ERGIC2 TMED5 RPS16 OTUD5 BOLA2 CCNI ABRACL NAGLU AP3D1 MT2A ADRB2 STK16 IRF7 METRNL SREBF2 TM9SF3 TPT1 MZT2A RPL12 KLF2 COX8A CCL3 POLR2A RPL10A XIAP HERC1 LUC7L3 RIC8A GID8 CDK4 TNFSF14 PHACTR2 KIF21B MED11 KIR2DL1 CXorf38 MED13L PPP5C WDR1 RPS13 FMNL1 GNA13 TLE1 PFKP PSMA5 MARK2 EIF3G NDUFB7 NSMF PPP1CC SETD5 HNRNPM SYK VOPP1 TOMM7 EPS15L1 TOP1 HLA-DQA1 BRD7 EHMT1 RASGRP1 CAPN12 TIMM13 MNAT1 TCIRG1 ATRX TFDP1 SRGN TAGLN2 SPATS2L ST6GALNAC6 CAT FLYWCH2 ARFIP1 NOP10 ESYT2 PRMT2 IGFBP7 CD6 ARLN TEN1 DPP9 OASL CXCR4 FCRL3 DCTN4 MAPKAP1 VAV3 BZW1 KCMF1 STX4 WDR54 EPN1 GADD45A ARID4B FAM107B CD320 AXIN1 RPS23 RASA3 DDX54 USP9X ATP5IF1 NUCKS1 GPCPD1 OFD1 NKG7 PSMC3 ITGB2 ARRB1 RPS15 ARL2 STIM1 CCL4 PTPN6 MX2 SNX3 BOD1L1 CENPK PFDN5 IREB2 IFFO1 RAB1A EIF2AK2 YWHAQ ANKRD11 TRIAP1 RGS14 LRCH3 PBXIP1 PTPN2 EZR XRN2 COPB1 ZNF148 SEC11A TPP1 ILRUN EIF4E3 RNF44 KIR2DL3 RPS15A PRKAR1A ELP6 NFKBIA UPF3B DTD1 ARHGAP26 THOC2 VPS26B ZFP36 BCL7C BCLAF1 KPNB1 PPAN PTGER4 OAS1 BTG2 HSPA9 CD3D KIR3DL2 ARPC2 OXSR1 SMAP2 RPS17 MIA2 SLC35E2B CHST2 TMEM106C LRP10 ZFAND2A SUPT5H HIPK3 IKZF1 GATAD2A ING3 CHD2 ADAM10 ZNF664 GCHFR PPP1R21 PRPF8 SFT2D1 SASH3 COMMD6 NUP214 STOM RPS5 EBP RPAP3 HDGFL2 COA4 CORO1A UBE3A GCC2 IFIH1 UBR4 PPP2R5A MYOM2 KLF3 PRDX2 MRPL18 FIS1 COPS2 RPL7 POM121 AUP1 CNTRL DGKQ TMEM170A CXXC5 ABT1 TMEM131 INO80 HDAC10 XRCC5 GNB1 MUS81 MTSS1 CERT1 ATF1 NOTCH1 DTHD1 RPSA CERCAM ATM B3GALT6 RAB6A CHORDC1 JARID2 ANKRD36C FCHSD1 LCOR XBP1 SAMM50 HSP90B1 UBB KIZ RIF1 ADAM8 C9orf78 PLIN2 CRTC2 CEP78 BANF1 PHIP KIDINS220 RHOBTB3 ANKRD13A RWDD4 GRSF1 MMP23B NPAT SPRYD3 C2orf68 ZNF600 C1orf162 POGZ COX17 DDA1 HLA-DMA COPS5 RPL24 C5orf24 NDFIP1 DEK CNDP2 TGOLN2 C12orf57 RAB10 TRAFD1 ZNF451 C22orf39 STK26 PRKCB FLII REPIN1 PURA POLR2H EIF3F ANP32E UTY UCHL5 DESI2 TRADD EIF3H TRANK1 FBXW5 SMC4 ROMO1 CALM1 UBE2L6 RGS10 NRGN USP1 CCDC88C LMBR1 ZCCHC2 ST3GAL4 CKAP5 DDX17 FAM120B THAP4 PDCD7 ADIPOR2 CD226 HERC4 HMGN2 RPS19BP1 ALKBH5 RABL6 TMEM109 TNFSF10 IMPDH1 ERVK3-1 CHD4 DBF4 MYL12B FAM76B GPR65 SPSB3 TMC8 FASLG MYBL1 POLR2B DCAF11 UBA7 KCNAB2 SEM1 AFG3L2 MYO1G YIPF4 MIDN PTPRA RBMS1 FAS SCAF11 NECAP1 CCL5 ZZEF1 ARL4C TBK1 AFF1 GBP1 TBC1D9B STARD3 BTG1 HELZ KRTCAP2 MOB1A GCLM EPSTI1 ANKIB1 GLCCI1 SLCO3A1 MTA1 LSM14A OGDH AKNA SGSM3 TNPO1 USP11 DERL1 ZC3H13 HLA-E PHF14 ACYP2 STARD7 EEA1 VASP TENT5A NDUFC2 DMTF1 KLF6 ZNF394 RNF213 NDUFA1 HLA-F ZNF217 TBC1D10C TATDN2 DGKD HLA-DPB1 LRPAP1 PEPD MECP2 LIPA CRYBG1 LPCAT4 DNAJB1 RGS9 BUD31 BAG5 YES1 TMED2 TXK FEZ1 EIF4A1 PRPF40A PPP1R7 SLC3A2 CCDC69 CBX5 ZNF639 ST3GAL1 IFI44L AKT2 GPAA1 TOP2B JAKMIP2 RAB27B UNC13D SOCS1 HIF1A GNAS SH3BP1 ARIH1 CWF19L2 SRP72 DTX3L URI1 LCP1 TNKS2 GIMAP8 PRRC2C ETFB PET100 CTDNEP1 CBFB SPTAN1 PTPRJ PPP2R5E CLTA HTT SDF2L1 RPL9 BTN3A3 SUB1 PNN DNAJB12 ARF3 ATP5MC2 INTS6 DUT PDK3 LAIR2 ARHGAP30 SDHA
Column: 41467_2026_77262_MOESM4_ESM.xlsx-Figure3-Unnamed_3

Genes (26): CXCL9 IFNG CXCL11 PRDM1 CD27 PRF1 CD82 TNFRSF4 TCF7 CXCL10 TOX FOXP1 HAVCR2 TIGIT IL7R JAK2 PDCD1 STAT1 GPR183 LAG3 CXCR3 ENTPD1 BATF STAT4 JAK1 TNFRSF9
Column: 41467_2026_77262_MOESM4_ESM.xlsx-Figure3-Unnamed_34

Genes (78): LIFR CCL19 TNFSF11 CXCL8 ARTN LTA OSM DNER CCL2 FGF19 TSLP IL2 CD274 IL4 ID1 SULT1A1 NGF S100A12 CCL28 TNF CCL13 TNFSF12 IL10RB CXCL9 KITLG MMP10 CD5 CCL8 CDCP1 IL10 IL7 CXCL6 CCL7 CCL23 TNFSF14 CST5 CXCL11 VEGFA IL17C NRTN AXIN1 CCL11 CD40 CD6 CSF1 LIF IL20RA CD8A CCL20 IL33 TNFSF10 IL13 TNFRSF11B CD244 IL17A IL6 HGF CXCL1 CCL4 IL5 IFNG CXCL5 TGFB1 CX3CL1 IL2RB CXCL10 SLAMF1 CCL25 NTF3 STAMBP SIRT2 IL18 TNFRSF9 IL12B ADA TGFA CCL3 GDNF
Column: 41467_2026_77262_MOESM4_ESM.xlsx-Figure6-Unnamed_3

Genes (6): CXCL9 IL6 HGF TNFSF11 CCL2 MMP1
Column: 41467_2026_77262_MOESM4_ESM.xlsx-Figure6-Unnamed_23

Genes (30): MAL LEF1 GPR183 IFIT3 TOP2A TCF7 MKI67 S1PR1 IFNG FGFBP2 TBX21 IFITM1 ISG15 CXCR5 LTB GZMB CD27 CX3CR1 BCL2 CCR7 STMN1 STAT1 SELL CMC1 GNLY GZMK CXCL10 GZMA KLRG1 IL7R
Column: 41467_2026_77262_MOESM4_ESM.xlsx-Sup_Figure2-Unnamed_3

Genes (20): ACAP1 UQCR11 AKR1C3 MYOM2 LAG3 CAPG TMIGD2 KLRC2 GPR183 HLA-DRB5 HLA-DRA SAMHD1 MT1E PTGDS SPTSSB ARPC1B GNB2 IGFBP7 GZMK IGFBP4
Column: 41467_2026_77262_MOESM4_ESM.xlsx-Sup_Figure2-Unnamed_12

Genes (7): HGF CXCL9 TNFSF11 CCL2 MMP1 IL6 LTA
Column: 41467_2026_77262_MOESM4_ESM.xlsx-Sup_Figure9-Unnamed_3

Paper: PMC13751616
